Source: Rummagene, which extracts columns of genes from supplementary tables. Genes are given as human symbols even where the study used another organism, and not in the table's order.

Genes (18): GPI, ALDOA, TPI1, PFKFB3, CYBB, ENO1, MT-CO2, LDHA, PGK1, HK2, PFKL, GAPDH, PCNA, CLEC4D, CD274, SLC2A1, PKM, PGAM1
Column: 40164_2022_334_MOESM1_ESM.docx-1-Antibody
Caption: MDSCs from female WT and Clec4d−/− C57BL/6 J mice were prepared as previously [30, 3**1**]  Additional file 1: Figure S1. C. tropicalis promotes the immunosuppressive function of MDSCs through Dectin-3. Related to Figure 1. (A) The percentage of MDSCs (CD11b+Gr1+), G-MDSCs (CD11b+Ly6G+Ly6Clow) and M-MDSCs (CD11b+Ly6G−Ly6C+) from bone marrow of WT and Clec4d-/- mice were determined by flow cytometry. (B) BM cells from WT and Clec4d-/- mice were cultured with murine IL-6 and GM-CSF for 4 days. Then the percentage of MDSCs (CD11b+Gr1+), G-MDSCs (CD11b+Ly6G+Ly6Clow) and M-MDSCs (CD11b+Ly6G−Ly6C+) were determined by flow cytometry. (C) WT MDSCs were stimulated with heat-inactivated C.tropicalis (MOI=2) for 24 h. Cell lysates were analyzed by immunoblotting for Dectin-3. (D) WT and Clec4d-/- MDSCs were stimulated with or without C. tropicalis (MOI=1) for 24 h. Then, MDSCs were collected and cocultured with CD8+ T cells at a 1:1 ratio in 96-well plates for 48 hours. IFNγ in the supernatants was measured by ELISA. (E and F) MDSCs from WT and Clec4d-/- mice bearing AOM/DSS-induced CAC gavaged with or without C. tropicalis were collected. Then the expression of iNOS, COX2 and NOX2 in these collected MDSCs were determined by immunoblotting (E). In addition, these collected MDSCs were cocultured with CD8+ T cells labeled with 5 μM CFSE at a 1:1 ratio in 96-well plates for 72 hours. The proliferation of CD8+ T cells was measured by flow cytometry (F). The results shown here are expressed as the mean ± SEM. Each panel is a representative experiment of at least three independent biological replicates. *p <0.05, **p <0.01, ***p <0.001. The following statistical analyses were performed: unpaired Student’s t-test or one-way ANOVA where appropriate. Figure S2. Dectin-3 mediates C. tropicalis-induced glycolysis activation in MDSCs. Related to Figure 2. WT MDSCs were stimulated with heat-inactivated C. tropicalis (MOI=1) for 24h. Then unbiased metabolomics profiling was performed. Metabolites were identified by liquid chromatography-tandem mass spectrometry (LC-MS/MS) (n=5, mean ± SEM). (A) Principle component analysis (PCA) and (orthogonal) partial least-squares-discriminant analysis (O)PLS-DA were carried out to visualize the metabolic alterations in MDSCs among control group and C. tropicalis treated group. (B and C) Volcano Plot and Heatmap showing metabolites with significant changes as indicated in MDSCs. Figure S3. C. tropicalis induced Syk-mediated PKM2 Tyr105 phosphorylation and PKM2 nuclear translocation in MDSCs. Related to Figure 5. (A, B and D) WT MDSCs were stimulated with heat-inactivated C. tropicalis (MOI=2) in the presence or absence of Syk inhibitor R406 (as indicated concentration) for 18 h. Cell lysates were analyzed by immunoblotting for the indicated proteins. (C) WT MDSCs were stimulated with heat-inactivated C. tropicalis (MOI=2) in the presence or absence of Syk inhibitor R406 (2μM), then the ECAR level of these cells was measured by Agilent [...]

Paper: PMC9644472
